Paper: PMC9806110 (part 1 of 5)
Source: Rummagene, which extracts columns of genes from supplementary tables. Genes are given as human symbols even where the study used another organism, and not in the table's order.

Column: 41413_2022_233_MOESM16_ESM.xlsx-BMSC_VS_OB-Supplementary_Table_9_Different_genes_list_of_BMSC_vs_Osteoblast
Caption: mesenchymal cells (including adipocytes, chondroblasts, and OBs) is shown in Fig. S3a–c and Tables S7–**9**  Supplementary Table 9
Genes (1327): CIAO2B, YWHAE, ILF3, TMED10, EIF4A3, TCP1, ARGLU1, SELENOH, ID4, RSL1D1, PPP1CC, UBAC1, CDK4, COPE, PRELID1, TMEM14C, NDUFA9, ATP5MC1, SEC61B, LCP1, GSPT1, CDC37, PABPC1, S100A4, KIF20B, GAR1, HNRNPA3, ECI2, PPHLN1, DAZAP2, PHLDA2, BOLA3, IGFBP7, MYL12A, REXO2, DDX54, STMN1, CCT5, DECR1, COL1A1, PDAP1, IER3, NDUFB6, RBM25, EIF3E, SRPK1, DSTN, PSMB7, EIF6, SF3B5, SLTM, PSMG1, GTF2I, ATP6AP2, KLF1, SNRPC, FSTL1, GNAI2, RNF130, SARAF, EIF4H, WDR43, MAPRE1, SRRM2, CCT3, GHITM, RALBP1, CALM2, TRAM1, MT1E, COX8A, APRT, CTSC, AP2S1, CNIH4, CDC42BPA, CA1, AXL, TPRKB, ZBTB7A, NUDCD2, TXN, SEC61G, SRM, CLTA, ARHGDIA, LIMS1, MPP1, RAB5IF, TOP1, RAN, TINAGL1, RGS16, SMARCC1, GTF3C6, CENPW, KRT18, CLNS1A, H2AJ, HSPH1, HIGD2A, AP3S1, PCBP2, RAP1B, CCNA2, SNRPB, LSM5, CD59, SMS, HCST, SOD2, HSPA8, GRN, SPARCL1, UBE2T, TMEM230, EIF3K, HNRNPDL, NOTCH3, CCT7, COX6B1, SELENOK, PSMD12, NUTF2, SOX4, AKR1C3, OLA1, TUBB, ZFP36L2, CMTM6, HMGN1, ATP5MF, USP15, RSRP1, PIP4K2A, COX14, SNF8, RUVBL1, CNN3, DDX21, TMED9, SERPINH1, TUBB4B, ENG, PHF6, POLE3, FKBP4, PPDPF, N4BP2L2, MZT2A, ACTB, PDIA3, PHB2, EEF1E1, MYL12B, IER5, H1-5, LMNA, STK17B, NDUFB2, CCDC59, METTL26, PAPOLA, BZW2, PKIG, MIS18BP1, COX7A2, ID3, S100A9, FAM162A, BDP1, WSB1, BSG, ID1, ATP5PB, PPP1CB, PCNA, IFI16, TMEM147, CTSZ, SNRNP70, SRRM1, NDUFA8, CLEC11A, TMBIM6, TYMS, TMEM141, BNIP3L, S100A10, CDT1, ATP1B3, PPA1, BAG1, PARP1, PSMD6, NCOR1, LAPTM4A, TFPI, SCCPDH, MCM3, SNX5, PSMA5, TRIM28, ANK1, CHD9, CLK1, IER2, EIF4A2, UROS, NDUFA5, CCNB2, TRAPPC2L, RBIS, PTBP1, ZEB2, PSMA4, REEP5, FAM89A, TFDP1, HNRNPA2B1, HLA-DRB1, FKBP8, DDX17, SMIM26, STOM, HSPB1, SNRNP40, ANAPC15, THRAP3, TXNL1, PPIA, SLC2A3, TMEM258, NDUFAF3, PRDX5, SCP2, AK2, DNAJB1, LYAR, HP1BP3, APOC1, PDIA6, CXCR4, CSTB, C1S, PNMT, MXRA8, GNG5, ATXN10, ALKBH7, ATP6V1F, VBP1, SNRPA, RHOB, TOMM40, UBE2I, HADHA, GPX1, EEF1B2, ATP5MG, FKBP5, PITHD1, LRPPRC, EIF1AY, JAK1, MAZ, NDUFS3, HMGB3, CTNNB1, U2SURP, PARVB, UFC1, TMCO1, UACA, CCN2, EWSR1, KLF3, PSMD8, GDI2, GSTO1, C11orf96, NHP2, TLE5, DUT, KPNB1, THY1, HMGB1, CHN1, CCT2, PRDX1, HSBP1, CCNDBP1, MYB, COPS9, THBS1, PTTG1, EIF3D, PCM1, COL6A1, LBR, PTMS, EIF1B, MAP2K2, VMP1, AZU1, NDUFS6, PON2, PSAP, BAZ1A, S100A13, PNRC2, FOSB, TIMP2, TUBA1C, GNG11, COX6C, VCP, SRSF7, PSMA2, UXT, GMFG, PSMC6, CKLF, TUFM, LAMA4, ALDH1A1, LGALS3BP, SSBP1, TMED2, TNFAIP6, RFC1, PLS3, TOMM22, EIF1AX, HMGA1, YY1, CDC20, C1R, PGK1, CCL3, CAV2, NPM1, WTAP, TAGLN, CRIP1, COX7C, ISG15, TAX1BP1, GAPDH, HNRNPR, ID2, XPO1, A2M, GYPC, C11orf58, NONO, CYTL1, SYPL1, HLA-E, JUNB, GLRX5, ARLN, SAT1, ATP5IF1, MAGED2, TIMM10, SET, CSNK2B, COPS3, PLAC9, RSRC2, KMT2E, BST2, GADD45B, EIF3M, HNRNPL, BCLAF1, ADIRF, ARF1, SELENOS, ECH1, HNRNPU, MORF4L2, ZNF428, EIF2S3, SOD1, CCDC25, PFDN6, PTPRC, FOS, POLR2J3, NDUFB5, MBD4, CD47, PRPF38B, BRK1, RSRC1, ACTN1, IFI27L2, TFDP2, SERPING1, RACK1, CRYAB, TXN2, GABARAPL2, PHIP, PHLDA1, CBX3, SRSF4, NDUFB11, SMIM1, ILK, CDC42, LAMTOR5, CEP57, GCSH, SLC39A3, CCL3L1, SUMF2, PFDN5, LGALS3, TPM3, XRN2, MEF2C, CD82, TMSB4X, HNRNPH1, PSIP1, RAC1, EIF2S1, LMAN2, TECR, CYSTM1, UQCRQ, JTB, CALU, PSMC4, DNPH1, ISOC2, CHMP2A, ARF4, C12orf57, ABRACL, TMEM167A, STOML2, CCNI, TRIR, NDUFS5, CSRP2, S100A8, SRGN, RNPS1, NIPSNAP2, HMBS, H1-3, ANP32A, DNAJC8, PALLD, SPARC, FUBP1, NOP53, EID1, ATRAID, SOCS3, GADD45A, TAF9, MPLKIP, IBSP, KCNJ8, NDUFA13, HIF1A, RARRES2, RUVBL2, COX17, MARCKS, RAD21, RPN2, DHFR, SMCHD1, PSMA1, TIMP3, SMC2, YME1L1, PLCG2, JUN, LPP, MAP1B, PRPF8, SEC22B, NENF, UBTF, ETFB, RNH1, ENSA, POLR2E, CAVIN3, CAMTA1, GRPEL1, LUC7L3, ZFP36, MAD2L1, HES4, EIF3B, LARS1, HNRNPH3, CD99, PDCD5, ATP5F1B, CHD4, NRDC, ARF6, HNRNPD, PCBP1, IFITM2, ATP5F1E, CAT, RBBP4, METTL5, HMGN3, TCEAL9, TCEAL8, HDHD3, UQCRFS1, POLR1D, LAP3, HNRNPA0, HNRNPF, PRSS23, UBE2B, RTN4, SF3B1, HBS1L, MYL6, COX7A2L, UROD, ANAPC16, LGALS1, NME4, CXCL2, SUMO1, GABARAP, IFI27, FCER1G, UQCRB, MIMS2, RAB1A, SRSF11, UQCR10, UBE2C, SDC2, DENND10, UQCR11, CRIP2, KLF13, STRAP, SPP1, CCNB1, IFT25, MPC2, EIF5, FLNA, LAMTOR4, POLR3GL, GOLIM4, IQGAP2, POLR1H, MYDGF, NDUFA12, MYC, MYO1B, FAAP20, YWHAQ, NEDD8, DAZAP1, RIF1, SLC25A6, YBX1, PPP1R15A, EIF3G, ADISSP, CBX5, BGN, SYNCRIP, MORF4L1, NDUFV1, CCL4, NOP58, ATF3, AHCYL1, NDUFB9, H2AZ1, CCT4, BPTF, CALM1, PHPT1, GSTM3, AHSP, PPP1R14A, SEC62, CYBA, PSMD1, SELENOT, PEBP1, DEFA3, UBE2D2, MYL9, HSPA5, DUSP2, ATP5PF, MTCH2, PTGES3, FGFR1OP2, MT2A, CAPZB, TMSB10, LAPTM5, GNB1, FKBP2, AIF1, VDAC2, RRBP1, ARID5B, BLOC1S1, CENPM, CCN1, HBM, ANKRD12, OSTC, COL6A3, ETFA, GTF2H5, EGFL7, SLBP, COL3A1, POLE4, STMP1, ATG3, GSN, SRSF10, TYMP, SLC25A3, ANXA1, TRAPPC1, CXCL8, SSNA1, IFITM1, ILF2, SNRPE, RAP1A, GUK1, G3BP1, UBL5, VAPA, ARL6IP5, THOC7, COPS6, UQCRC2, NPC2, SVIP, TTC3, ZNF207, DNAJC15, VDAC3, TXNIP, PAFAH1B3, CDC42SE1, PAIP2, PRKAR1A, DHX36, CDK6, H1-2, MMP14, IK, LDHA, OAZ1, ATP5PO, CYB5R3, JPT1, ATP6V0B, DCN, PPM1G, FXYD5, SELENOP, UPF3A, RNF181, ADSL, POMP, LUM, EPAS1, NAP1L4, KHDRBS1, TGFBI, IMP4, ACADVL, DNAJA1, HLA-DPB1, HSPE1, ATP5PD, TPM1, NDUFB10, PSMC3, DHRS4, SRSF9, SDHC, CACYBP, SLIRP, COX5A, FKBP3, MMP9, ATAD5, RNASEH2B, DDT, NUCKS1, ZFP36L1, PDGFA, TMEM50A, IFI6, HNRNPM, BUB3, NDUFV2, APOE, HDGF, PFDN4, HADH, EDF1, SULF1, NKTR, CKS1B, COMMD6, PCLAF, IFITM3, BRD2, MACROH2A1, DKC1, PDCD2, ATOX1, OFD1, SDHB, PRRC2C, KRT10, NSA2, ROMO1, CANX, BTG1, SDCBP, BAX, SNU13, HNRNPA1, CAVIN1, SNX3, CCDC14, TPPP3, UBE2S, BANF1, C1orf56, FOXP1, UBA2, FTH1, FDPS, HINT1, PRDX4, SLC25A39, HLTF, SUB1, ACP1, EMP3, NNMT, TIMM13, PRDX2, CD63, CCDC102B, STAT3, WASF2, SIVA1, RBM8A, MYH9, TOP2A, MAGOH, NDUFS2, CNBP, NAP1L1, MGST3, EIF3H, EIF3F, HSPA9, LAGE3, LSM7, NR2F2, TMBIM4, PDHA1, HBB, CCDC80, TSC22D3, NT5C, HSP90B1, PRPF40A, CHCHD2, RPF2, ATP5ME, ELF1, RBM39, CHD1, PRP4K, NME1, ARL6IP1, MBNL1, HSP90AB1, AMD1, EGR1, TMEM59, POLR2L, TAX1BP3, FRG1, HLA-C, LY6E, NDUFAF2, NDUFA2, ABCE1, ISCU, UGCG, PTEN, PDGFRB, JUND, IDH2, ASPM, ST13, CSNK1A1, NDUFAF8, COL4A2, PA2G4, ZNF22, EZR, HERPUD1, AEBP1, CAV1, CST3, YWHAZ, UQCRC1, IMPDH2, SDHA, RABAC1, MCM7, CCT8, SPATS2L, DDX5, FILIP1L, CNRIP1, TPX2, H3-3B, POLD2, ERP29, EIF5A, TAF1D, PRKDC, NUDT4, GMPS, PSMB1, OST4, MGAT4B, PPA2, COX4I1, COA4, TRMT10C, GNAS, EIF3L, VAMP8, HBA2, MT1G, REX1BD, PIN4, NICOL1, RAB7A, RER1, FAU, SSR3, EVA1B, SPCS2, LSM4, AURKAIP1, YWHAB, PAICS, NUPR1, PKM, SERP1, PRRX1, PPP3CA, GLRX, SNRPD3, KLF2, PDCD4, C1orf122, POSTN, TST, ANXA2, ALYREF, OLFML2B, PPIG, ALDOA, SPTSSA, SYNC, NIFK, NDUFA1, ATP5MC2, LDHB, METTL9, PSMB8, BRD4, RPA2, FNBP4, MFGE8, ARHGAP15, PCMT1, SON, CDV3, CHMP5, EIF4EBP1, HSPA1A, VAMP5, UBB, CCDC85B, DNMT1, EEF2, FTL, PUF60, ELOB, HADHB, HBD, ENO1, HSP90AA1, PSMB9, LTAP1, EBPL, DHX9, RANBP1, CYC1, BID, MCM4, SFPQ, LSM2, BTF3, XRCC6, PNN, SERF2, TUBA1B, ATP5F1C, SELENOW, NUDT1, NOP10, PSMB4, CLTC, UQCC2, FXN, SH3BGRL3, CFDP1, CD46, MRPS25, LRRC75A, LAMTOR2, ATP5F1D, APEX1, SNW1, AREG, PRDX6, PDLIM1, CSDE1, COX4I2, PCNP, EPC1, DDX18, TCEAL4, MBD2, SERBP1, DBI, BZW1, TMEM165, PGLS, CTSA, ANAPC11, MYLK, FXR1, FABP5, FBXO7, ARPC2, GLO1, CCT6A, MGP, NDUFB7, SNRPB2, FUS, SRSF2, ANP32B, YBX3, EPS8, CAPZA2, EBF1, GATA1, DEK, CHMP4B, RBM17, CEBPD, TFAM, FAM178B, DDX24, CD55, IGFBP4, SUPT16H, APOBEC3C, ATP5MK, PKN2, SCPEP1, PET100, RBMX, ITGB1, H4C3, CAPZA1, NUCB2, XRCC5, TSPO, EIF2AK1, CISD1, CD81, EDNRA, ODC1, KDELR2, NAA15, HMGB2, RAB13, ATP5MC3, DYNLL1, TALDO1, TIMP1, LXN, ZNF706, RWDD1, NOL7, PPIB, PSMB5, CD69, PSMB3, COL1A2, METAP2, HSPA1B, NAA50, VIM, SAR1A, ZNHIT1, CD164, ACP5, RPA3, CFL1, SEC31A, CEBPB, FN1, HES1, SRP14, NDUFS7, ATF4, CMC1, YPEL3, TPGS2, PRKAR2B, PSMC1, S100A6, SF1, MRFAP1, UBXN4, LARP7, AHCY, PGF, SEM1, HLA-B, APLP2, KRTCAP2, TMEM14B, CD151, COL6A2, NACA, ACAA2, GTF2A2, TOMM20, MICOS13, VKORC1, DYNLT1, NSRP1, CA2, ERH, SF3B2, COX7A1, TPM2, FBL, LY96, ELOC, PLEKHJ1, NDUFA3, NDUFA11, TPR, SPCS1, PABPC4, CTSD, EIF2S2, CHURC1, SELENOF, SERPINB1, UQCRH, NAMPT, ITGA1, SNX6, PRMT1, CHPT1, ASAH1, ECHS1, HNRNPAB, RAD23A, LEPROT, RBBP7, TFRC, H1-10, CKS2, H3-3A, CALD1, NDUFB1, NUDC, BEX3, UPF2, DNAJC19, ATP5F1A, TM9SF3, HSPD1, RRP7A, ANXA7, S100A11, ACTG1, LMO2, GSTK1, PSME1, MRTO4, CAP1, HTRA1, RAC2, HCFC1R1, SELENOM, VAMP2, TM7SF3, ZFAND5, KPNA2, TUBA1A, MPST, CKAP2, SNRPD1, NAA38, NUCLEOLIN, PSME2, HEBP1, PMPCB, ANAPC5, OAZ2, PPIC, SRP72, STAU1, CDK1, CFH, SBDS, TXNDC17, OSBPL8, PARK7, SNRPF, COXFA4L2, UBXN1, CHMP4A, GLRX3, DYNC1I2, TKT, SYNGR1, C1QBP, RAB2A, PSMC5, TMEM219, SERPINF1, SMC4, CIRBP, MDK, EPRS1, CENPF, CTSL, PSMD14, ARL4A, PPP1R14B, COL5A2, MICOS10, SP100, CCDC47, SAP18, EIF3I, MDH2, DDX39A, MMADHC, TPM4, COL4A1, C19orf53, SOD3, MTIF3, RTRAF, HLA-A, BIRC5, ANXA5, ARPC3, PRC1, CD9, PLIN2, SLC25A37, IGFBP5, NDUFS8, B2M, BRI3, DNAJC7, GTF3A, CNPY2, PFN1, COL18A1, ARPC5, INAFM1, KLF6, PSMD2, PPIH, CAST, MKI67, EEF1D, PRDX3, COX7B, ARHGDIB, ACTA2, STIP1, CLIC1, H2AZ2, GSTP1, SKP1, HNRNPK, PSMB2, ELANE, CTSB, UBE2M, DDX46, MCAM, ARPC4, PCCB, PSMF1, ATP5MJ, POLR2J, CD36, CD37, NMI, POLR2K, RCN2, DNAJC9, GGCT, MGST2, ARL2, SRSF6, NASP, ARPC1B, EEF1A1, TCEA1, S100A12, SLC25A5, C6orf62, H2AX, RGS5, SPINT2, PCOLCE, GNL3, ALAD, EIF4E, PDLIM7, SPN, HNRNPC, HMGN2, SMOC2, LSM6, SMC3, SRSF5, SYF2, SCAND1, EXOSC8, HSD17B4, TAGLN2, ANP32E, HBQ1, TMEM183A, NOP56, TCF4, ANXA6, UCP2, RPS19BP1, PHB1, RSU1, ATP6V1G1, FIS1, VCAN, LHFPL6, BRD7, TMPO, APP, SSB, TYROBP, HPRT1, RAB31, TPT1, EIF3A, BLVRB, PTP4A2, RNASEH2C, PLP2, GLUL, SRSF3, RHOC, ATP6V0E1, FRZB, AFG3L2, ITM2B, CHCHD10, EIF4B, LYZ, MIEN1, IER3IP1, C1orf54, NDUFA10, PLXDC1

Column: 41413_2022_233_MOESM13_ESM.xlsx-OS_vs_OB_findallmarker-Supplementary_Table_6_List_of_differentially_expressed_genes_DEGs_between_CSC-like_and_Osteoblast
Caption: marker expression exhibited limited diversity between OS cells and OBs (Fig. 2j and Table **S6**)  Supplementary Table 6
Genes (1365): KLRB1, SNRPE, RAPGEF5, ATP6V0E1, CEBPD, RNASE1, IGSF3, ERV3-1, IRF9, PIK3IP1, SPX, ZFAND5, TFRC, SYT1, PLSCR1, ARPC5, FAM107B, EPB41L2, STXBP2, IFI27, CADM1, C12orf75, CD9, COXFA4, DDIT4, IL10, CD24, TYROBP, H1-5, GPR65, ODF2L, LAPTM5, ITM2B, LMO2, YPEL3, CDKN1A, RND3, TNFRSF1B, ATP2B1, PTMS, CD68, SLC5A3, HMOX1, NKTR, JUN, PLBD1, ZMAT3, GLDN, FABP5, BLVRB, MAT2A, NBL1, LAPTM4A, COL5A1, ATOSA, EBF1, H2BC21, PFDN5, MMP14, IFNG, TSPAN4, UCHL1, CKS2, AKAP9, VAMP8, DUSP6, ZYX, MGP, LMO7, EMB, PTGS2, ZSWIM8, CCDC112, IRF8, FRZB, MICOS10, SYK, PRF1, LYAR, TMEM70, DDAH2, CPVL, APP, HSPD1, CD2, GPR18, AREG, RAC2, ATM, BNIP3L, LMTK1, CD7, MGAT4A, TUBA1A, QKI, PSAP, SH3BGRL3, LCK, ERGIC1, LIPA, VCAM1, IFIT3, CLU, TBC1D10C, PNP, GADD45G, GCC2, METRNL, KCNMA1, TNRC18, DDX24, TSC22D3, TMEM123, SPIB, CDC42, XAF1, GNG11, RAB11FIP1, GJB2, PDLIM2, SGK1, MS4A6A, SLC2A1, SERPINF1, DRC10, ILF2, FRMD4A, ACTG1, CD302, TPM4, KLRG1, LGMN, TNFSF9, KCNE4, ISG20, PLVAP, DDX21, OAZ3, C1QTNF3, SDF2L1, TIMP4, CXCL3, CD3G, COLEC12, HPGDS, TMBIM4, HLA-DRB1, PHACTR1, SLPI, ANXA2, SORBS2, TRA2A, SGCB, ATP6V1E1, PRP4K, DUT, ENPEP, PLEKHA2, TAPT1, IFI44L, HMBS, MNDA, H2AC6, GIMAP4, OSTC, EMP1, RASSF4, MT1A, SLC4A7, EEF1D, TSPAN7, HLA-DMB, GIT2, IQGAP2, PEG10, SRGN, LIMD2, IL2RG, SYNC, ANP32B, TBKBP1, CCDC88A, CMC1, PIGL, MFSD1, CXCL8, PHLDA1, CD46, CD320, PHLDA2, NFKBIA, LCP2, TMSB4X, NR4A1, LITAF, SLC25A5, SLCO2B1, HCST, CHN1, PTPRC, NAPRT, JUNB, N4BP2L2, AEBP1, HBA2, HLA-DRA, SPI1, C1R, TSPAN13, UBE2C, TBC1D1, GPX4, TIMP1, CCPG1, SLC20A1, NCOA3, RHOG, VAMP2, EIF4EBP1, TPM3, QRSL1, FOSL2, FXYD5, NFKBIZ, ESYT1, CDC20, JUND, DNMT1, DNAJA4, PPP1R15A, LAIR1, RB1, LRRC75A, MPST, SNCA, CD83, MZT1, CALR, AP1B1, FCGR1A, CRIP2, HLA-E, MGST3, STAB1, ADAMTS10, UBC, PHKB, LNPEP, HNRNPH1, TNFRSF4, ADAM17, NKRF, XBP1, MT2A, KLRF1, HLA-DPB1, MLLT6, H2AZ1, PLD4, PLTP, CLDN5, ITGAM, SSR4, DNAJB6, GZMA, GSTM3, GGT5, RNASE6, EIF5A, HSPA1A, FAM193B, METTL8, AKR1B1, SET, CYB5R4, CLEC11A, TMEM14B, RUNX1T1, LPL, C1orf54, TCF4, EIF3L, VDAC1, ALOX5AP, SYVN1, DNAH1, FGFR3, SMIM1, PARP14, SLC38A2, CFL2, SIRPA, RRBP1, FOXP1, IFI16, THOP1, FAM177A1, TRIM38, GYPC, ROBO1, H3-3B, CD6, RGS1, TTN, CYC1, TLE1, PDLIM7, RBM39, GRN, SLC9B2, TACC1, SCPEP1, ZRANB2, AFF3, HSPB1, ITGB2, CENPF, ATF3, ZEB2, PLA2G7, OGT, SAT1, TNFSF10, QTRT1, RPH3AL, ADAMTS1, TMSB15A, IER3, ARHGDIB, EFEMP2, SH2D1A, LGALS3, GPX3, PPIB, DIP2A, EGR1, ZFAND2A, CYRIB, LSMEM1, CHMP1B, HPGD, HMGB2, PFN2, LDLRAD4, UNC5B, MT1M, FCHSD2, IL32, HCLS1, IFI30, TIGIT, CNOT6L, FKBP4, NASP, PRKDC, BTG1, PLPP3, PCNA, BLOC1S1, GGH, PLAC9, PPM1K, SUPT16H, TMEM243, MEF2A, GSTP1, ANKRD37, OSBPL1A, PTX3, CCDC14, GZMH, SPN, NUCB2, ITGAE, HIP1, KLF10, S100A6, TNFSF13B, ARID1B, H1-10, IGSF6, MMP2, S100A8, CD27, MS4A7, H4C5, PCSK7, MDM4, SSBP2, CSTA, RAB42, SH3BGRL, HBB, TUBA1B, MS4A1, ACP5, AKAP12, IER2, TFDP1, GBP5, FTL, ADAP2, ITGB1, STMN1, AKAP13, STK17A, TCF3, HLA-C, SAP30, LSM5, F13A1, HSP90AB1, BCAS2, FOXO1, RARRES2, UTRN, COL1A2, PCOLCE, DNAJA1, CELF2, TLCD4, PA2G4, MT1X, NUP214, WDR26, CCND1, SNRPD2, H2BC15, AP2A2, IGFBP5, TOM1L2, CEMIP2, PPP6R2, CAST, WSB1, VSIG4, PPDPF, DOK2, SERPINB1, CD59, TLE5, RAB32, MT1H, IL2RB, TALDO1, IL7R, LIMS1, ZNF19, BCL7A, HLA-DQB1, NPM1, COX7A1, RAB7B, BACH2, SOX6, KAT2A, PNPLA6, RNF13, FTH1, PNRC1, ADRA2B, CLEC7A, CPE, TUBB, LST1, DNAJB1, PLOD2, UBE2L6, SAMHD1, CSTF3, OPN3, PYCR1, BTG2, CTSK, TMIGD3, PPP1CB, IFITM2, C12orf57, FOXC1, SYT17, ODC1, UBE2J1, AHNAK, ZBTB18, ARAP1, FSCN1, TCF7, NAGK, CYFIP2, FMNL1, TCOF1, H4C3, GPR183, VPS37B, AHDC1, VIM, FGF7, PDGFRA, NHERF2, SERPING1, MSR1, NRN1, ANXA1, CYTIP, LTBP3, ATP6V1F, HLA-DMA, HECA, PABPC1, SLC11A1, RBMS3, OPTN, IKZF2, DUSP23, SON, CCNL1, PLCG2, ATOX1, MANF, SLC9A9, TNFAIP6, AP2S1, PAPPA, EIF5, CKAP2, EHBP1L1, SLC40A1, RAB13, C1QBP, EMILIN1, TNFRSF14, CLN8, C1QA, SEMA3A, NPW, SLC38A1, PGM2L1, PLAU, LGALS9, SOD2, APOE, SPARC, FILIP1, A2M, CORO1A, ZNF441, SMS, ALDH1A1, MAP1B, LDHB, GPNMB, CDC42SE1, MT1E, CD99, KDELR2, DHX58, RBM38, SLC2A3, HS6ST1, CRYAB, HLA-B, TMBIM6, NR4A2, VCAN, CYTL1, NOMO3, LTBP2, TP53INP1, SERPINH1, IFNGR1, MARCKS, LUM, PGK1, BEX1, WWP2, FXYD6, SGSM2, CDK6, NAA38, ARGLU1, TSPYL2, HSPG2, CA2, POU2F2, PLS3, FCGR3A, GSN, GPR34, SLC9A7, EMCN, COTL1, SRSF1, YWHAH, SQLE, CFH, TMEM167A, SLC25A39, LGALS3BP, C1QB, PRDX2, MACF1, ASAH1, CHORDC1, CD8B, IL1B, CSF3R, GNPTAB, GLRX, GZMM, LAMP5, RSRP1, TP53I11, HLA-F, SMIM3, CALM1, TMCC2, CD28, KLF2, PRSS23, PDGFRB, GNG12, TNFRSF1A, IRAG2, SYNGR1, LPAR6, RNF130, CDKN2D, FGL2, ZFP36, XPO7, AKR1C3, MAGED2, SNX2, SYNPO2, PLXNB2, SPHK1, TAF9, APLP1, MACROH2A1, NOP10, IL18, BHLHE40, SMIM14, CLIC1, LXN, HMGN2, CSNK1E, TAGAP, MX1, ADIRF, CRYGS, MYL12A, HSPH1, IL1R2, BNIP3, PTTG1, POLM, TKT, UCP2, TC2N, ATP1B1, CCNB2, SAMSN1, GSTO1, C1orf162, PALD1, SLC16A3, TLR4, IL1RN, SELL, TFPI, FABP4, EDN1, SP110, CD74, THBS1, TOP2B, ARF4, NDUFS5, ZNF331, UPP1, FSTL1, CDKN1C, HSP90B1, ORAI2, LMNA, CYFIP1, SH2D2A, NSMCE1, FCGR2B, GLO1, NUPR1, NTRK2, MAF, CD79B, CCDC191, GATM, TSPO, ARPC2, CST7, MID1IP1, TXNIP, KLRC2, LRRC1, CAT, SYNE3, FBLN1, SEMA6A, NPB, HSPE1, BAG3, NSMCE3, DDIT3, PHKG1, TNFRSF12A, GMFG, IFITM1, CD300A, CKLF, NXF1, MYLIP, TIMM13, SLA, CCR7, BASP1, HSP90AA1, MDK, STX7, PCDH9, RANBP1, DERL3, IMPDH2, MCTP2, MCM7, MCOLN1, NNMT, OGFRL1, FN1, SEC11A, TMEM14C, PDGFB, STK4, CD63, LSM4, PLK2, IFIT2, PLXDC2, CCL2, MTUS1, COXFA4L3, NAMPT, RNF41, SERPINE2, TTC3, COL6A2, STK17B, CLEC2D, TINAGL1, SMCHD1, CTSH, CD163, CD3E, CALD1, HLA-DQA1, PLD3, XCL2, CLEC2B, LEPR, EFCAB13, EGFL7, EVL, ACTA2, CCN1, PTGER4, CTNNB1, PPP1R2, RCN3, CKS1B, LIPE, VEGFA, AIF1, PPP1R14B, CTSZ, SPARCL1, PLEKHA5, PPT1, TNK2, CCNDBP1, BST2, MXD1, SDC2, CPLX1, PSMB9, PNISR, DNAJC9, HEXIM1, CTSL, RNASET2, DGKD, ANGPTL4, SPINT2, PDCD4, RIPK3, P4HB, GADD45A, LAPTM4B, TPGS2, CALM2, UQCC2, SLC29A1, IRF7, BGN, CCL3, MAFB, ITM2A, GAPDH, PRORP, MRC1, CST3, RBM6, CXCL10, CXCR4, CD93, CTSS, RHBDF1, PKM, KLF4, RCSD1, SLC46A1, PLAT, S100A10, MNS1, KLF6, EML4, MORF4L2, EMP3, CARD16, MRC2, ID4, LENG8, FLNA, FST, NDUFC2, COL6A1, SMC4, ID1, MYO10, SYNGR2, CDKN1B, ALPL, ZHX2, ADM, TGFBI, FKBP10, GLRX5, SKIL, LAMB2, NCOR1, GOLGB1, BCL11B, HSPA1B, IRAK3, HNMT, ID2, IKZF3, JDP2, PRDX1, LOX, EPN2, NUSAP1, CDK10, GAL, BAMBI, ICAM1, CREM, YPEL5, FOSB, C1S, DNAJB4, CPQ, IER5L, UBAC1, SSR2, CSRP2, RUNX2, CDC25B, LSP1, PLAAT3, PSMA4, CCN2, ARHGAP29, TNC, MYO9B, TSC22D1, CCL4L2, CCNL2, TNF, TMEM176B, SNRPD1, GIMAP7, HMGB3, PTGDS, MKI67, CNN3, MAP3K8, IGFBP7, RAMP2, HYAL2, FECH, PIK3AP1, FCN1, TRA2B, RAC1, MMP9, GAB1, TRAK2, STAT1, UBE2S, KANK3, TM6SF1, CALM3, ENG, MYH9, AKNA, CCDC69, ADISSP, RASD1, PSME2, FYN, PRKD3, FAM162A, C11orf96, SRSF7, BAX, IRF1, NFKBID, PSIP1, FKBP11, LBH, RALGDS, SOCS3, BIRC3, CYBB, REXO2, TIMP2, PNN, CD3D, SLCO5A1, BIN1, TPM2, IGFBP4, DAB2IP, GPR171, SPATS2L, RAI14, CKB, FCGR2A, LYN, FAM53B, NABP1, C1orf56, HERPUD1, COXFA4L2, CD53, RABGAP1L, ANKRD44, EID1, SERPINA1, IGFBP2, IER5, SOCS2, ARID5B, MYC, LIFR, CLCN7, ITGAV, MSI2, PARP8, CXCR3, LDHA, RGS3, SNX29, CDH5, HLA-A, STOX2, PSMB8, DPP7, EVA1B, PLA2G15, KANSL1, SYNE2, KDM6B, PDIA6, EZR, SMC3, FOLR2, LRRN1, VAMP5, ZCCHC10, C17orf100, LY86, FKBP7, FBN1, TMEM176A, LYPLA1, MPP1, OLFML2B, ANKRD36C, CYP1B1, EPSTI1, HNRNPU, RGS10, A1BG, CAMK2D, PAG1, SCRG1, TIMP3, EFHD2, RESF1, APLP2, S100A1, SLC25A37, EPB41L3, EEF2, LCAT, ZNF106, ZNF112, APOA1, JMJD1C, IFI35, CREB3L2, SPON2, CXCL1, ALYREF, EEF1B2, CCT6A, ADAMTS4, UROD, CLK1, SENP7, EIF3E, NR4A3, FCER1G, IFT57, CTHRC1, PLAUR, TYMS, HEBP1, SPTBN1, KCTD12, ZMAT1, PECAM1, PRDX3, CACYBP, CAP1, KPNA2, CRIP1, RGS13, TMEM106C, TYMP, IFI6, FCER1A, GJA1, MGST2, KCNJ15, FGFR1, RNGTT, MLXIP, GATA3, MYO1F, TENT5A, TRIM8, SORL1, ANXA5, C1QC, NR2F2, CAV1, TMEM170A, TMEM59, TPP1, ZCCHC7, LY6E, MYO1C, TMEM263, EIF4A3, ARL4C, C5AR1, CD300E, FOXK1, CHCHD10, RCN1, RAB31, IFITM3, ANKH, IDO1, ARHGAP18, DST, CERCAM, SDCBP, LUC7L3, TUBA4A, GLIPR1, DCN, TMSB10, GADD45B, MS4A4A, CCNG1, ATP8A1, S1PR5, C3AR1, MEF2C, EMP2, NUCLEOLIN, TXN, PLAAT4, PLEKHO1, LIMA1, ITGA4, SAMD9L, H1-3, VMP1, UACA, IGF1, JCHAIN, OTUD1, CD52, APOC1, MFGE8, CSF1R, REL, CAPG, CD44, CCNI, SMPD3, CHI3L2, RABAC1, MAP3K1, PMP22, AHI1, DDAH1, PRDM15, HLA-DPA1, LYZ, MCAM, NDUFS8, INTS6, ATP8B4, H2BC5, DDX18, SPRED1, MYLK, ANXA6, ATP1B3, ARL6IP1, CDKN3, CREG1, AKR1A1, PIK3R1, PDLIM3, RAP2B, CD4, SMC2, MT1G, TPCN1, CORO1B, PLEKHO2, PLEK, SPP1, HSPA6, NME4, SIRT1, CLEC4G, LGALS1, CXCL2, CEBPB, POLE3, TLR6, RGS2, ATRX, TLE4, MCL1, ZFHX3, LRP1, TFDP2, HNRNPD, MARCKSL1, LY96, H1-2, SAMD9, ARF6, RGS16, LCP1, CTSA, PRKAR2B, SFRP4, ARAP2, MEX3C, COL14A1, TAGLN, PPP1R14A, MIDN, STIM2, TNFRSF18, COX6B1, AP1S2, MPEG1, TNFSF12, HOMER3, COPZ2, EVI2B, PLXND1, BBLN, NDRG1, ISG15, ADCY7, STRBP, IGFBP3, NKG7, NAIP, YBX3, LHPP, CLSTN3, FKBP1A, HNRNPA1, MXRA8, STOM, G0S2, FRMD4B, RHOC, ENO1, TAX1BP3, NOTCH3, B2M, NRP1, KDELR3, CTSC, INSIG1, HLA-DOA, HES4, DBI, ARHGAP30, TUBB2A, CD69, ARRB2, PYCARD, CD84, CD37, KRT10, VARS2, FPR1, COL1A1, TPM1, NINJ1, TUBB4B, NRP2, LAMA4, TUBA1C, PAICS, PALMD, CHD7, TEAD3, ELMO3, ACKR1, PPA1, COL18A1, IDH2, MLLT11, PTMA, TNFAIP3, PTPRE, DUSP2, HEY1, CFD, PTPN6, PRDX4, CD55, CLIC3, KLHL24, PHF14, ADGRL4, MTSS1, RBP7, TPSB2, CMTM8, WTAP, CDKN2A, CD36, NCF1, MPC2, CMTM7, PSME4, SKP1, ARL4D, ACAP1, HES1, TCEA1, NUCKS1, RASGEF1B, CREBRF, S100A11, SRM, MAP2K3, MIF, GOLIM4, ANXA3, HILPDA, FERMT3, CCT3, PYHIN1, RORA, PID1, TMC8, PIM1, TMEM107, LAMP1, PIP4K2A, DNASE1L3, TMC6, RBL2, OLFML3, S100A13, CXCL12, RAC3, USP53, VMO1, HSPA5, CNN2, MYBL1, TIMM8B, TAF1D, CD14, DYNLL1, BTK, NME1, SERTAD1, PLP2, UQCRFS1, HIF1A, HOPX, PSMA2, MYL9, GLCCI1, BCL2A1, ATP6V0B, DUSP8, BOLA3, PPP1R9B, RHBDF2, ID3, FNBP1, NLRP3, RPA3, CLEC14A, HSPA8, GAA, ARRDC3, CCDC80, INTS1, S100A4, CD72, SYTL3, APOD, BIRC5, IFRD1, DSTN

Column: 41413_2022_233_MOESM24_ESM.xlsx-OSCL1_VS_OSCL2-Supplementary_Table_17_Different_genes_list_of_CSCL1_vs_CSCL2
Caption: Supplementary Table 17
Genes (974): RHOA, COPS9, ATP5MC3, NSD3, VCAN, SRPRB, MAGED2, GUSB, NCLN, SDCBP, BTF3, WIPI2, SNRPD2, TPI1, BBLN, GPBP1, S100A4, MAGED1, KLF6, TPM4, LSM1, ATP6AP2, ATP5IF1, CKB, ARPC1B, UQCRQ, GPS1, RER1, FGFR1, FCER1G, OST4, ATP5F1C, DNMT1, NDUFB3, SNRPD3, HAX1, HLA-B, TMEM256, ATP5F1B, HAPLN1, PCDH9, ATP5MK, COL5A1, HLA-DPA1, MXRA8, SRP72, NSA2, LY6E, EIF4EBP1, GAPDH, THOC2, CTSD, S100A10, NPM1, SNRPD1, EI24, NNMT, RPN2, ATOX1, RAN, URI1, BTG1, C1QB, NDUFB7, SERPINH1, DCTN3, CLTA, DNAJB1, RBIS, COX4I1, HDGF, MAFB, PCBP2, MLF2, PSAP, PABPC1, RUNX2, SMIM10, EIF3M, ERGIC3, FLOT1, ID2, COA4, PAIP2, SERF2, OCIAD1, ZRANB2, JTB, ID1, SERBP1, PDIA4, LSM7, PRKDC, MIF, MT1X, ZFP36L1, CALR, LITAF, EIF4A2, BSG, PSMB7, THY1, GTF2A2, CDC5L, PSMB5, EIF3G, SDHC, FCGRT, H1-2, TMEM14A, GOLIM4, HM13, PYCR1, SLC25A39, AP2M1, CSDE1, NDUFA12, TRA2B, ZBED11, DNAJC19, STX10, TUBA1A, HSPA1B, OGN, ARL2, CKS2, COXFA4, APRT, ADH5, PTRHD1, EIF4G2, MFGE8, NDUFS3, TYROBP, ACTG1, EMC4, PRDX5, SPATC1L, SF3B6, NAXE, CMSS1, RPS19BP1, ZFP36L2, SUMF2, NDUFB9, SAP18, UQCC2, MT1G, ARPC4, PRDX1, PCBP1, COX7C, CKAP4, SRRM1, TMA7, ACP5, CFD, C1QA, TPT1, NDUFB11, COX20, PKM, MDFI, SERPINA1, NHP2, AP2S1, METAP2, ARMCX3, SNU13, POLR3GL, DGUOK, CCN1, EMP3, TMEM258, HSPA5, BCL7C, VAPA, PSMB3, ARLN, LUC7L3, DUT, POP4, PARK7, SNRNP200, SUB1, NEU1, PNN, TMEM59, ENSA, MDK, TKT, IFITM3, NDUFS6, DDIT4, RHOBTB3, SRSF4, ENAH, SF3B2, TTC19, SDC2, PSMD7, LMAN2, ECH1, CCL4, ZFAND5, EIF3F, PPIG, UFC1, GPX7, FAU, NUDCD2, PRP4K, ORMDL1, PTGES3, PPIE, KLF10, ILF3, SSNA1, SF1, SLC39A1, HSBP1, HILPDA, PNISR, CENPV, RBM39, KNOP1, LUM, GDI2, TMEM167A, NDUFA1, FSTL1, UBL5, SF3B5, JUNB, COX6B1, GSN, ZEB2, DNAJA1, DRAP1, NDUFA8, SLTM, P4HB, ATP5MC1, POLR2K, ABCF1, HNRNPC, YBX3, ZFHX4, CGGBP1, AKR1B1, TMED2, YWHAQ, CIRBP, DYNC1I2, PPA1, SNRPB2, NUCLEOLIN, ASPH, SELENOF, HLA-C, TXN2, COMMD3, PPT1, TMEM14C, EEF2, ADIRF, VDAC1, NOP53, COX6C, TRMT112, PPDPF, CLNS1A, PCOLCE, DECR1, EIF5, SLC25A5, SRRM2, PRELP, ATF3, ARF4, TMEM14B, COL5A2, NME4, MGP, B9D1, NDUFA13, CNPY2, CTSZ, IAH1, NDUFV3, HMGB2, SRP14, CIB1, AKAP9, HSPB1, USP11, FTL, RBM8A, FDPS, PNKD, SRSF9, ZNF593, COPS6, WSB1, FLNA, SET, GTF2I, COX5B, DST, MAGOH, WASF2, EIF3K, PMVK, SF3B1, NAA38, DHX36, CDC37, PRDX6, NPC2, POLR2E, LSM3, ASPSCR1, ATP5MF, LRRC1, CHMP2A, CD24, DDX18, RSRC2, IMP3, TMBIM4, N4BP2L2, CALM3, OSTC, TSPO, P3H4, RANBP1, ACTN1, YPEL3, UBA1, LSM2, KTN1, LAMTOR5, ASH1L, TIMM13, STMN1, PSMB6, EEF1A1, DYNLT1, VDAC2, RNMT, CD320, MTX1, EID1, PTP4A2, SERPINF1, ANP32B, COPRS, C19orf12, SYF2, HEXA, P4HA2, MYDGF, CCDC88A, ATP1B3, TMBIM6, METTL26, SON, FAM162A, FAM174C, RHBDL2, DYNC1H1, UQCRC1, JUND, CD63, ACAN, EML4, TMEM119, PRRC2C, KRTCAP2, PIGT, CADM1, CHD4, CHID1, TMED10, EMILIN1, GADD45B, PRPSAP2, ATP5PD, ANXA2, EEF1B2, ATP5PO, MMP9, CCT8, MYO15A, BANF1, POLD2, YWHAH, TPM3, ID3, ZNF638, MPHOSPH8, NSMCE1, SAT1, U2SURP, EIF1AX, TMEM219, SMIM7, PSMB1, UBE2D2, PHKG1, LAPTM4B, CSTB, MZT2A, RSL1D1, MLEC, CCT5, GCC2, CDK5RAP3, SEC61G, UQCRH, HMGN2, HSP90AB1, ARL6IP1, TPR, NUCKS1, CD74, AKR1A1, P3H1, MYC, RNF181, CCL3, H3-3A, VKORC1, TSC22D3, TMEM208, SUMO1, IFI16, COL6A3, PSMD8, DEK, DDX46, SMIM26, RRBP1, CCT2, OS9, SELENOK, CNN3, CSNK2B, CCT4, HSP90AA1, POLR2H, TGFB1, DYNLL1, MYL12A, GNAS, ARF1, UBE2S, TMEM205, SRM, MANF, TRAM1, HLA-DPB1, MT1M, UBE2L3, HSPA1A, IDH2, NINJ1, H3-3B, CTSC, S100A13, CCDC167, EIF3A, FBL, TAF1D, LDHA, BNIP3, PSMA1, NDUFA6, SCAF11, SOD1, TMED9, PRDX2, CYC1, ATP5ME, ATRAID, LMAN1, NT5C3B, COPS3, NDUFA3, IMPDH2, CWC15, LDHB, UQCRB, LIMCH1, TIMP1, SDF4, VIM, SH3BGRL3, CD9, GJA1, EIF5A, NELFE, DYNLRB1, POLR2I, IER3, JUN, RNASE1, BAZ1B, BRK1, POLR2L, NFIC, FKBP10, TOM1L2, TBCA, FAM114A1, TOMM7, STMP1, AAMDC, SSR3, GON4L, H1-0, WDR83OS, TCP1, PRMT2, NME1, DDX39A, SLIRP, ARPC3, NDUFS7, NFKBIA, VMP1, EIF3D, FIS1, HSD17B10, NOC2L, MARCKS, NDUFA2, ATF4, PA2G4, PLS3, DBI, CDKN2A, ATP5MG, TPST1, APOE, COMMD6, TECR, PTTG1IP, ALKBH5, DHX29, H2AC6, MT1F, TNC, NDUFC1, PEBP1, GPX4, IGFBP5, EIF4A3, TOMM20, TUFM, MARCKSL1, ACP1, AHI1, MAP2K2, SNRPG, PSMG3, DYNLT3, CALU, UQCRC2, PFDN4, ELOC, BEX3, EGR1, MYL12B, NDUFS4, GPATCH4, DRG2, HNRNPA1, MICOS13, IFNGR2, SSR2, CAPZB, TCF25, HSPE1, USP16, PFDN5, VPS28, IFITM2, ANKRD11, ERLEC1, BASP1, ODF2L, CENPX, FKBP1A, FUS, NEMF, RCN2, ANXA5, A2M, TTC3, GNL3, PPP4C, RHEB, TATDN1, TCEAL8, NDUFB8, PPP1CB, POLR2G, SRSF10, CA2, CARHSP1, SMC5, PFDN2, NDUFAF3, RCN1, ARPC2, CEBPZ, SNX3, HNRNPA2B1, DDAH2, NCOR1, GUK1, COL1A1, NDUFS8, PHB2, HSP90B1, HLA-A, APMAP, NDUFB1, TIMM8B, THRAP3, LENG8, DSTN, CCNL2, BLVRB, DPY30, BRI3, SARAF, COL16A1, COTL1, ADI1, SNRPB, TUBB2A, MPHOSPH10, AHNAK, CDC42, HES4, CFDP1, NDUFC2, MORF4L2, NICOL1, CRYAB, TCEA1, BTF3L4, MRC2, CREB3L1, AIF1, FTH1, SRSF11, APP, SNRPC, COX7B, SRP9, BCAP31, POLR1F, TUBB, EMC3, FNBP4, TMSB10, FAM133B, ESD, UQCRFS1, UQCR11, CDH11, COL12A1, ATP5MC2, REEP5, DCXR, COX6A1, EIF3I, SPARC, ANXA1, TVP23B, ATP5F1E, S100A6, HSPA8, PTH1R, SUMO2, AUP1, CNBP, CALM2, GSTA1, HNRNPH1, ZFP36, MEF2C, PPP1R15A, ITGB1BP1, SNRPF, RBM25, EIF3J, MGST3, NKTR, PSMB2, SOX4, TMEM126A, SUPT4H1, EIF3H, DPT, NACA, NIPSNAP2, ARGLU1, GTF2H5, ATP2B1, UBE2A, GNB2, KDELR3, MELTF, DDX24, RDX, CHD9, GAMT, RSF1, ATP5F1D, RGCC, COMMD1, LARP6, UPF3B, METTL5, UQCR10, ATP5MJ, MZT2B, ZC3H15, LMNA, TRAPPC2L, NAP1L1, TALDO1, C1orf122, CTSL, C12orf57, ITM2B, MDH2, RSBN1L, NKAP, EBNA1BP2, APH1A, GNG5, RHOC, SREK1, CSRP2, BPTF, TMED3, TLE4, ANP32A, NUPR1, OAZ1, CCT7, RTN4, YY1, RBMX, ZSWIM7, LRRC75A, CYBA, GOLGA4, TPM1, SH3BGRL, OMD, UCHL1, UBE2D3, ATP6V1G1, FABP5, PTMS, ELOB, POLR1D, SAT2, RSRP1, NDUFAF2, ALPL, CD59, PGAM1, CCT3, CAVIN3, ATPAF2, IFI27L2, EIF1B, NDUFA11, CLIC1, NDUFS5, UBB, TRAPPC1, PLEKHA5, SLC25A3, GSTO1, DAD1, RNASEH2C, DUSP1, SPATS2L, TERF2IP, FKBP8, MSN, CTNNB1, MDH1, JAK1, SKP1, APOC1, PIN4, HSPD1, GCSH, SEC31A, IFI6, LAMTOR2, ETFB, ESF1, CCL3L1, CCL4L2, TAX1BP1, ARL4A, TXN, PMP22, CD99, ACTB, IBSP, CACYBP, JPT1, GOLGB1, C11orf58, EIF2S2, DNPH1, RAB11A, GSTP1, SRSF3, COPE, COX7A2L, CHCHD2, H1-10, MPC2, ISG15, B2M, PHPT1, MICOS10, COL11A1, LGALS1, NARF, PRPF38B, PRPF40A, ARL6IP5, CFL1, NDUFV1, HIKESHI, CRABP2, CUTA, CERCAM, CCK, LGALS3BP, SERP1, LSP1, HLA-DRA, PHB1, PGK1, COL6A2, PGLS, PHF14, YTHDF2, HNRNPA0, HDLBP, AURKAIP1, SEZ6L2, PI15, CTSB, EEF1D, ENO1, COX7A2, EPN2, SERPINE2, DDT, NENF, KAT2A, DDX17, PET100, GPC1, NDUFB10, GADD45GIP1, SLC16A3, CHLSN, NDUFB4, HNRNPU, HINT1, POLR2F, ENY2, GLO1, COL1A2, CBX3, ST13, MT1E, YIF1A, SDF2L1, FN1, CCNL1, GTF3A, REX1BD, UBXN4, CAMLG, NDFIP1, TENT5A, PDCD5, POMP, LRPAP1, QTRT1, MYL6, RBPJ, EIF3E, HNRNPK, ATP1A1, HIGD2A, COX17, COX8A, WDR18, SNRPE, SFPQ, FUNDC2, PEMT, DPP7, MAP1B, TGFBI, TRIR, SNW1, TUBA1C, FSCN1, MMP2, TUBB4B, COL6A1, YBX1, RAB13, DDX5, COL3A1, GABARAPL2, ATP6V0E1, CIAO2B, CTHRC1, PSMA5, DPM3, HNRNPA3, CHCHD10, TMEM259, BGN, PTMA, SERPINB6, NDUFB5, ITGB1, CLEC11A, PTN, ISOC2, GSTM3, PPIA, C1QC, CALD1, PCLAF, APLP2, ANKRD36C, ITPA, NOP10, GADD45G, STRAP, PMF1, RNF7, H4C3, VGLL4, DCN, SNF8, STAT3, EDF1, YWHAE, ATRX, RGS3, PPIB
